Paper: PMC10783779
Gene lists read by software from the paper's tables and supplementary files (Rummagene). Names were converted to human gene symbols, whatever the organism studied; row order is not kept.

Column: pone.0296024.s004.docx-0-Gene_name
Caption: by 45 cycles of 5-sec denaturation at 95°C, primer annealing at the optimal temperature (**S1 Table**)  Primers used for qPCR analysis.(DOCX)  Click here for additional data file
Genes (7): RPL8, VIM, SLC5A1, SDHA, PTGS2, CUBN, HPRT1
